Paper: PMC3167603
Source: Rummagene, which extracts columns of genes from supplementary tables. Genes are given as human symbols even where the study used another organism, and not in the table's order.

Column: gkr306.nxml--Gene
Caption: we first looked for previously published disease-causing GC 5′ss. We identified additional 11 cases (**Table 1**)  Summary of aberrant GC 5′ss activated by pathogenic mutationsPKP1FGBCDKN2AXPAELNMTHFRNF1SCN5ACFTRTAZBTK
Genes (10): BTK, FGB, CDKN2A, XPA, MTHFR, ELN, NF1, PKP1, CFTR, SCN5A
